Gene lists read by software from the paper's tables and supplementary files (Rummagene). Names were converted to human gene symbols, whatever the organism studied; row order is not kept.

Genes (119): RPL27 BIN3 SEC61G PFAS CTSA NAA50 MTFP1 PLG SLC25A4 KRT2 KRT34 RFC3 AHCYL1 GMDS TCL1A RPE SURF4 PLRG1 UBE2C GRN HBB MRPL52 UBE2D3 CDKN1A CSNK2A2 HMGCL LAGE3 XPA UTP11 KDELR1 USP19 OSGEP F11R HSD17B12 COPE HMGA1 TAOK3 CHCHD2 TAF3 MT-ND5 F5 ACADS SCYL1 SCD GC PAFAH1B1 CDK2 MGST3 ALOX12B KNSTRN PPP6C DDA1 MRPL23 NUDT21 KIAA1671 ARG1 UCK2 EIF2B3 TAP2 KDM1A NUP37 LTA4H MRPS5 MAPK3 AKR1B1 HLA-B NIPSNAP1 VTN RPL37A PEX16 RPL19 VAV1 GMPPA GOLM1 CPA4 POLD2 UBE2S DPM1 GHITM COPS6 SERPINC1 TBL2 BAX CHAF1B FXR2 ICAM1 HSPA2 ACAP1 CYCS YTHDC1 SCGB1D2 LAMP3 AGPS SLC25A20 APOE CRTAP RPL30 RBM15 MAP4K1 TMEM97 RPS14 SDHAF3 RPS24 ANKZF1 NCOA6 APOH SELL DCD GSDMA UBE2T AKR7A2 AHSG RBM12B PSMA2 SRPRA SLC25A11 PMM1 CENPF IQSEC1
Column: sj-xlsx-1-bmi-10.1177_11772719241274017.xlsx-AT_240-Unnamed_1

Genes (85): PASK TLK1 CLPB GDE1 MAP4K1 NIP7 SMAD4 GNPDA2 XPA TCF12 FADS2 SELL PRPF38A AQR RETSAT RPE SIPA1 KRT34 SCAF8 MRPL22 SKIC3 WASHC5 CRK XAB2 EIF2B4 RBM34 CYBC1 SIL1 PARP14 NDRG1 SLC25A20 SNX8 VPS35L FGG PPP1R35 CRTAP KDM1A LANCL1 PHF10 NUP85 ITM2A HLA-C CASP8 CHD8 PDK1 ATAD3B PIK3CD RNF169 PARVB SKIC2 A2ML1 UBE2S POLD2 XPO6 EXOSC3 CSF1 MRPL21 METTL26 GTF3C3 F10 SLC35C1 CERS6 ITPK1 TBC1D4 MRGBP ATP6V0D1 PLEKHA2 PRMT2IP TOR1A SERPINB10 SCYL1 LDAH SLC25A22 TIA1 MAP2K3 NCOA6 NLRP2 RAD18 SBSN PIGS DDX56 SFN IQSEC1 KIAA1671 RAI1
Column: sj-xlsx-1-bmi-10.1177_11772719241274017.xlsx-AT_240-Unnamed_7

Genes (106): PRMT3 DNAJC1 IFT74 IVD TOMM7 CWF19L1 MRPL37 UTP18 STK38L GTF3C3 EIF2D PLRG1 BCS1L LAMTOR2 GK PIP CD320 SERPINB1 TMCC1 MED22 SFN NUTF2 YTHDC1 SERF2 UNC13D RHOC GM2A SMARCD2 ADA UBE2C USP19 HSPA6 CHCHD2 ZC3H7A AP1G2 MYH8 XPA DHX36 HMGCL ACTA2 PSTPIP2 RETSAT CPSF1 COMMD6 SDHAF3 FLAD1 MAP1B CALML3 VTN IFT27 KRT13 DDX54 KIAA1143 CLMN FAM107B ENSA TIA1 MAPK3 CCS MAP2K3 UTP11 RPS28 HLA-C PHF10 NLN KIAA1671 UBE2T GLMN IRF9 SELL ADD3 CYB5R1 MRPL52 SCO2 PCID2 HYPK VPS33A ELP3 CCDC117 ADISSP WAPL KNSTRN PSMA5 DCD STMN1 NDUFAB1 MRPS11 MAD2L1 ALDH3A2 NCOA6 MRPL23 EPSTI1 DENND4A CDKN1A DHPS NDRG1 CORO1B PCNP ANKHD1 MBOAT7 TOR3A ACADS LGALS7 GNPDA2 CARS2 NUP188
Column: sj-xlsx-1-bmi-10.1177_11772719241274017.xlsx-AT_241-Unnamed_1

Genes (112): ZC3H7A NFS1 PRKD2 TAOK3 RETSAT SDR9C7 DDX41 ASH2L PLG BCL2L1 POLD2 KRT6B PARVB NUP188 PEX5L SELL UBA7 RBM34 TMEM165 SIT1 COX6A1 PRR3 MTIF2 GMNN FMR1 EIF2B4 PPP4C SIPA1 CHD1L SLC35C1 ERCC2 HSD17B7 HIRIP3 GRN CD274 LCP2 PHF11 PASK ADA PHF10 MAN2B1 KRT16 KIAA1671 VPS33A NDC80 RAD51AP1 GTSE1 RAI1 TLK1 ARID4B VPS35L HMGCL DDX56 FDXR NCOA6 IQSEC1 THOC6 LIPA MVP GM2A HLA-C EBP CYBC1 LRRC20 KNSTRN KRT34 KRT14 COL6A1 RNF169 SENP3 VLDLR STMN1 PUM3 ISYNA1 WASHC5 LDAH GNL2 MYH8 CDKN1A RBMX2 PIGS SIL1 USP11 HLA-B LMNA ITM2A HABP4 DCAF7 FTL ALDH3A2 MAN2A1 PON2 PRC1 KRT6A LRRC15 LGALS3BP SNX17 TIGAR GINS2 EHD1 MKI67 RHOB PDCD2 KRT32 TMSB4X LAMP3 NLRP2 FECH KRT36 PIK3CD CTDSPL2 DHX38
Column: sj-xlsx-1-bmi-10.1177_11772719241274017.xlsx-AT_241-Unnamed_7

Genes (166): ETFB EIF2B5 IVD KRT13 SDR9C7 DERA PSMF1 SKIC2 APIP PRPF38A RETSAT SELL INPP5B NDUFS7 TMEM167A SUZ12 ELP3 BCKDHB MSMO1 VWA8 NCOA6 PPAT SPCS2 FDXR PDIA5 PCK2 CLASP2 APOH ISG15 NIPSNAP2 TMED3 PGPEP1 RBM34 RBM12B HSPA2 ECHS1 GTF3C3 RHOT2 TRABD RPS6KA1 ATP5F1C SCAF8 GPATCH2 HTRA2 DDX47 CSNK2A2 HAX1 SLC43A3 MTAP PKN1 CERS6 SSR4 ROCK1 MCAM ALDH3A2 HIBCH THOC5 TST MAP2K4 TMX2 MORF4L2 POLR2E PFDN5 FN3KRP CPSF2 PIGS TOR1A PDK1 USP11 AGPAT5 JAGN1 NDUFB9 MYO6 UBE2S HDAC2 TRAM1 ORM1 NCOA5 CUL3 FUCA1 SLC44A1 PANK4 IVL MAP4K1 SERF2 HLA-DRB1 KIAA1143 SLC25A3 DPH5 PREB CMAS SERPINB10 SH3BGRL3 PRPF38B DCTN4 SLC35C1 EFL1 ALKBH5 PMM1 SBSN GDI1 SLC25A22 CTH NDUFV1 UTP20 CEP55 GET4 TPRKB UBE2C RAB1B RAI1 NSUN5 MRFAP1 DFFA ASL NDUFB5 ISYNA1 CASP10 TBL2 ALDH7A1 SDE2 AACS GOLM1 MPDU1 LGALS7 EHMT1 KIAA1671 COX7A2 VDAC2 NDUFS1 HACL2 MAN2A1 KIF22 ME1 MAGOH HACD3 UTP11 DSC3 BLOC1S2 NAA25 SBNO1 CYB5R1 ACOX1 RPN1 CAPRIN1 ASCC1 ATP5MG ITIH2 MRPL23 NUP107 CARM1 TAOK3 ALDH5A1 HSD17B7 CDKAL1 MIOS PAPSS1 RRP7A SEC23A CASP8 WDR12 PFDN4 TPT1 DAP3 RPE NFS1
Column: sj-xlsx-1-bmi-10.1177_11772719241274017.xlsx-AT_691-Unnamed_1

Genes (131): MMUT ROCK1 SCAF8 BIRC5 PATL1 ABCF3 TBC1D4 MRPL16 MT-ND5 PRKAG1 GALNT7 KRT75 CSNK2A2 MAP4K1 UBE2S PIK3CD NUP188 AFG2A ATP8A1 CDC42EP4 TARS2 PI4K2A RPE PRPF38A UNC13D ATP6V1H XAB2 TRAM1 PGPEP1 PEX11B UNC119 TMED3 MRPL37 MGST3 MRGBP TPM1 TMCC1 FUCA1 MAP2K4 MYO6 ESYT2 RAB13 ASH2L RHOT2 NFS1 SNX8 RAD18 NCF4 PIGS CORO1B SLC25A10 TAB1 AIRIM HACL2 RRP7A TBL2 VRK2 TMEM70 THOC5 SFN UTP15 HMGCL INO80E ORMDL1 DNAJC1 ADPRH CCDC117 GALNT1 AAMP SCYL1 RAD51AP1 FMR1 RPS4Y1 TOR1A ALDH7A1 NAA25 TOLLIP SEC23A RBM34 YTHDC1 MSMO1 TMX2 ALDH5A1 TCF12 OPA3 NUP107 VWA8 EMC3 ACADS ENDOD1 RDH14 NCOA6 IQSEC1 RRAS2 ERCC2 DPM1 ME1 HSD17B7 VAT1 CERS6 PPP1R35 ACSF2 ADD3 PHF11 COMMD4 DENND4A ARHGAP19 TMCO1 QDPR USP11 GLMN FLAD1 FGFR1OP2 FADS2 KDELR1 DDI2 BCL2 SKIC2 FOXRED1 CPA4 RRP9 YRDC PKN1 OSGEP SDHAF3 EHMT1 NCOA5 ISYNA1 RETSAT PRC1 SKIC3
Column: sj-xlsx-1-bmi-10.1177_11772719241274017.xlsx-AT_691-Unnamed_7

Genes (105): PUS7 PIK3CD JUP KRT14 PFDN5 BPIFB1 KRT10 FLG DMBT1 HNRNPA1 HRNR TBC1D15 GOLPH3L KRT5 UBE2C KRT9 EBAG9 TBCB KIFC2 MRPL50 DERA CDCA5 DSP FUCA1 SBSN FBXO44 KRT2 GALNT1 NR3C1 METTL14 HNRNPA0 KPRP TFAP4 MRPL12 ANKHD1 FLG2 KRT16 PRPF38A MTIF2 DDX41 GDE1 GSDMD ACO1 CD27 STK3 HIGD2A UBQLN1 SCYL1 GET4 NEK9 TMED7 ATP5F1A KRT6B CDKN1A CAPRIN1 PPHLN1 KRT1 RBMX2 BASP1 PI4K2A RNASET2 PARP9 SLC25A13 LTF CEP55 UBE2T SERPINB1 DHX36 CLPB RAB13 LYZ MRPL23 ITPK1 BCS1L KRT6A S100A8 RHOB CA2 COX6A1 ACTA2 KRT17 MYH14 SLC44A1 PPP1R35 GTF3C3 MRPL37 KRT78 NDUFA11 MYH8 RRP7A SLC25A22 PEX11B HSPE1 OPA3 MZB1 DHTKD1 PRMT2IP CARS2 B3GAT3 MECR CPA4 CCNDBP1 BOLA2 MUC5B HSPA2
Column: sj-xlsx-1-bmi-10.1177_11772719241274017.xlsx-AT_670i-Unnamed_1

Genes (104): PRR3 FMR1 PRC1 CTSZ KRT10 THOC5 ALOX12B RPE SKIC2 TOLLIP UBE2C ACTA2 RPS28 EHD3 SELL ALDH5A1 TFAP4 HBE1 PREX1 P2RX4 FLAD1 CASP8 SLC25A13 NELFB UNC13D CWF19L1 ELP3 KRT14 ARHGAP19 BOLA2 RPP30 PDK1 XPA LYZ NUP85 CA2 ATP6V1H PRPF38B MAK16 RGS1 GET4 FDXR LMNA SLC25A20 HLA-DRB1 PATL1 NDUFS7 DDX54 CARS2 DCD UBE2T MTAP PAK1IP1 RABGGTA KRT9 ADA CDKN1A SLBP KIAA1143 KRT5 CHRAC1 GOLM1 SDR9C7 UTP18 NUP107 KDM1A MX1 EPS8L2 CDKAL1 DNAJC11 NIP7 GLIPR2 TOR3A DPM1 NDUFA11 DHTKD1 ABRAXAS2 PGPEP1 CEP55 PRKAG1 LGALS7 SNX8 RAD51AP1 PIK3CD B3GAT3 KIAA1671 INPP5B IDE KRT2 PHF11 TCF12 VPS33A ADPGK GYS1 NUP188 NFS1 KRT1 LZTFL1 PCBD1 CTSA ITM2A ELOVL5 SCD NCOA6
Column: sj-xlsx-1-bmi-10.1177_11772719241274017.xlsx-AT_670i-Unnamed_7

Genes (136): KRT16 ITM2A NUP188 IVD BRCA1 PLIN2 RAD51AP1 GET4 CD70 RPL22L1 ISG15 RETSAT KIF22 ESYT2 PAWR AKAP1 HOOK1 HBE1 MT-ND5 DPH5 RNASEH2A BCS1L ZWINT UBE2T TMED3 RRP7A NCOA6 HLA-A GINS2 SCRN1 POLR1D PI4K2A S100A9 GALNT1 KRT6A NCAPH IVL POTEF CLU ATAD3B NEU2 H1-1 CDKN1A SLC25A6 SLC7A1 CPS1 TRIR PRC1 PARP14 RAI1 APOBEC3G TTC39C PRR3 TIPIN VPS35L GM2A RRM2B FSCN1 SLC25A5 RBIS GMPR2 CCDC12 WDHD1 MPDU1 CDCA2 PSMB3 SLC25A3 FECH MRPL23 LAMP3 HLA-DOB HMGCS1 KNSTRN CPSF1 TNFRSF13B KIAA1671 RBM12B CLSPN TPX2 WDR3 SIL1 PDCD2 VTN UBE2S ZNF706 TNFRSF8 SLC25A10 ATP2B1 MTFP1 PLEKHA2 LRRC20 KLF16 COMTD1 MTIF2 FDXR CCS CSF1 CEP55 CTH KPNA2 FUCA1 PEX11B MKI67 SMARCA4 ENDOD1 EPS8L2 VDAC2 UBE2C SLC1A5 NDC80 ZNF593 PCLAF IMPDH1 HMMR PBK C18orf32 CHCHD2 SCD SLBP PSTPIP2 POLD2 MRFAP1 PINX1 SELL KRT6B SPATS2 EBP DLGAP5 DHFR SLX9 SDR9C7 POLE3 OPA3 RIF1 SPAG5 RHOB
Column: sj-xlsx-1-bmi-10.1177_11772719241274017.xlsx-Co_670-Unnamed_1

Genes (139): XPO6 MAP4K1 SLBP GINS4 CDKN1A C6orf120 DPY30 TMCC1 SCAF8 SRGN CFLAR FBXO44 SPAG5 UBE2E2 CGGBP1 STMN1 NDC80 SLC25A22 RNASEH2A COX6A1 MICAL1 CHD1L CENPH HMGB2 UTP11 UBE2T NFS1 HRNR ANKZF1 NLN DLGAP5 PARP4 TCL1A TBCE SELL TCF12 UBE2C TPX2 CDCA8 PLEKHA2 SCD ASL ABRAXAS2 LAMP3 PRC1 INCENP POLD2 CDCA5 CDH1 RAB5B HMGB3 FOXRED1 POLE4 RPIA C3 LGALS7 MKI67 SERPINB4 NUSAP1 HSD17B7 KRT9 MOV10 SLC7A1 DEK GINS3 CCDC12 PRMT2IP POLR1D FADS2 POLE3 GTF3C3 ADA MRPL23 CD274 CR2 DNAJC9 RIOX1 VPS33A PSTPIP2 HIRIP3 EIF2B4 PPP6C FSCN1 MECR KRT34 LMNA A2M SLC44A1 KRT19 PDCD2 RPS4Y1 CTDSPL2 GINS2 GTSE1 ACTA2 LDAH NUP188 ACSL3 SPC25 UTP18 METAP2 KIF4A RAB13 DCTPP1 LIPA PLG NUDT1 RPS28 UBA7 FTL KDM1A RAD51AP1 GPR183 PDE4D EPS8 PBK GSDMD ASCC1 TIGAR ABCB10 CDKAL1 LIME1 PPP4C DUT GPATCH2 TNFAIP2 SEMA7A NCAPH TMA16 PSMA2 SLC1A5 MRPS5 CPA4 CLEC17A CHRAC1 ME1 KRT39 MND1 PHF11
Column: sj-xlsx-1-bmi-10.1177_11772719241274017.xlsx-Co_670-Unnamed_7

Genes (110): LYZ CTPS2 DSC1 CRELD2 SCGB1D2 EIF2D UBE2C GINS3 PGPEP1 BPIFA1 ATP5PF CARMIL1 MORF4L2 POLR1D RAI1 CERS6 ADA CSTA SLBP CSF1 B3GNT2 GTF3C3 ACADS LAGE3 PRC1 NCAPH DSG1 MICALL1 KIAA1143 FAH DMBT1 ASH2L UCK2 ARL6IP5 ZNF593 ERC1 EPSTI1 GRN TMSB4X NSUN5 PIP KPRP MKI67 H6PD ERG28 FDXR MRPS5 KPNA2 GPR183 SERF2 CKB ITIH3 SERPINB10 SELL CYB5A PLG PFN1 CALML3 GM2A ADISSP RETSAT CPA4 ITGB3 UBE2S TCF20 BPIFB1 PCLAF MTFP1 ZNF706 TGM3 SLC25A13 FLG2 POLR2H GAPVD1 TMCC1 CARS2 RTL8C LAMP3 UBE2T GMFG AZGP1 PIK3CD KIFC2 TTC39C KRT9 SLX9 SERPINB4 H1-1 HRNR HLA-G NDC80 CEP55 SNX17 CDKN1A NLRP2 MYH14 CAPRIN1 CALML5 CSTB RHOB LARP4 CARMIL2 KRT71 NR3C1 NCCRP1 LAMTOR2 RNF149 PSTPIP2 TNFRSF8 DCAF7
Column: sj-xlsx-1-bmi-10.1177_11772719241274017.xlsx-Co_688-Unnamed_1

Genes (136): PARVB TTC39C DPP7 MND1 MAP2K4 CKAP2L FSCN1 CDCA5 VLDLR RAD18 ADPRH HSPA2 PLEKHA2 CDCA8 ZC3H7A ITIH2 ESYT2 ADPGK ANKZF1 FOXRED1 RAI1 PIGS BRCA1 GSTZ1 ACSF2 NDUFA6 LDAH METTL26 ASCC1 TRIP13 UNC13D MTIF2 PSTPIP2 ADA POLE3 PDE12 PDK1 KRT75 THOC5 RASSF2 PI4K2A TOR1A ELP3 INCENP HMGCL ITM2A APOBEC3C NDUFB5 NEU2 PRMT3 FMR1 TCF12 GSN LIPA CCDC117 ASH2L RBM12B RNASEH2B TPD52 SCD PHF10 SCAF8 NCOA6 SPC25 SERPINB10 LAS1L GALK1 PTEN DUT NCAPH SNX8 MUC5B MKI67 ALDH3A2 CLIC2 CDKN2C ME1 NLRP2 SIT1 NCCRP1 ARHGAP19 USP11 STMN1 ORMDL1 DHX29 CD274 NDUFS7 DHODH PMF1 CR2 PON2 NIP7 ITGB3 MAK16 RETSAT CENPU KIAA1671 GINS3 ATP8A1 MRPL23 RAD51AP1 IFI44L TBCE DMBT1 PPP1R35 UNC119 GINS4 PLG GALNT1 ITPK1 BCAS1 GAPVD1 ACSL4 CDKN1A NDC80 ERCC2 KIF2C NUSAP1 CENPH MUC5AC SMARCA4 ISYNA1 SFN PUS7 XPA SELL SIL1 EHD1 ENDOD1 FGFR1OP2 TFCP2 VAT1 CERS6 TPX2 NASP CKB
Column: sj-xlsx-1-bmi-10.1177_11772719241274017.xlsx-Co_688-Unnamed_7

Paper: PMC11528597
